Gene lists read by software from the paper's tables and supplementary files (Rummagene). Names were converted to human gene symbols, whatever the organism studied; row order is not kept.

Genes (93): TUBA4A, RPS8, TXN, SLC4A1, RPL24, RPL21, TPT1, CA1, HBD, AHSP, DCUN1D1, PSME1, RSAD2, YPEL3, HEMGN, SERF2, CDC34, UBA52, FTH1, MT-ND3, TKT, SKP1, MPP1, GUK1, MED21, UBB, PIP4K2A, YBX3, HBG1, RIOK3, FBXO7, HBM, ADIPOR1, TRIM58, EPB41, BNIP3L, BSDC1, TENT5C, SEC62, HTATSF1, FTL, GYPE, HAGH, RNF10, BLVRB, UBE2O, BSG, RPL37, EIF4G1, DPCD, OPTN, VPS28, SELENBP1, PTGES3, CSDE1, BCL2L1, ARF1, H2AJ, GYPB, HBQ1, FECH, HBA1, SLC25A37, GYPC, MOB1B, EIF1, RPL41, RBX1, EPN2, HBG2, BTF3, WNK1, HBA2, CD59, SRGAP2, SNCA, GPR146, SAP18, ALAS2, GMPR, HBB, RNF11, BUD31, UBE2H, PSMB7, FKBP8, GYPA, UBE2K, MYL6, IFIT1B, ASAP1, TERF2IP, BPGM
Column: RMB2-24-e12671-s001.xlsx-TableS3-Unnamed_226

Genes (95): RPS14, NDUFB7, HBD, GABARAP, CA1, MT-CO1, NT5C3A, SLC25A39, NDUFA5, SLC25A37, BLVRB, MYL4, GPX1, SELENBP1, GUK1, BPGM, YBX3, BNIP3L, RPS15, GYPE, SNCA, STRADB, SOD1, AHSP, ACTR1A, TERF2IP, HBA2, DCAF12, PHOSPHO1, HUWE1, TOP1, HNRNPK, RPL19, SERF2, IFIT1B, FECH, BCL2L1, UQCR11, WDR45, EMC3, GABARAPL2, UBE2O, PSAP, DPM2, MARK3, FKBP8, RPLP2, OPTN, RETREG3, PUM2, STX17, TAX1BP1, BTF3, SLC4A1, ACOT8, EIF2AK1, TNRC6B, PITHD1, OAZ1, COX17, AGO2, FTH1, NTAN1, ALAS2, TRIM58, LYL1, CALCOCO2, WNK1, NME4, MBNL3, ITSN1, MXI1, NRDC, UBE2H, TCP11L2, NAPA, USP4, GYPC, STXBP2, HBA1, ISCU, HBB, SEC31A, CCNDBP1, EEF2, HBM, FBXO7, BSG, MIMS2, WBP2, GSPT1, UBB, MYL6, TPT1, PA2G4
Column: RMB2-24-e12671-s001.xlsx-TableS3-Unnamed_228

Genes (91): NCOA4, HBA1, PA2G4, SERF2, EIF1B, AHSP, OAZ1, BSG, OSER1, GLUL, PTGES3, TENT5C, DCAF12, MKNK2, UBE2D2, ATP6V0C, FAM131A, FBXO7, YIPF6, TCP11L2, LGALS3, PTK2B, SLC25A39, UBB, GRK6, EIF4G2, EPB41, LYL1, STRADB, MARCHF8, RAD23A, GABARAPL2, PPIL4, AP2S1, QSOX2, IFT74, BPGM, BCL2L1, TRAPPC5, MAPK1, HBA2, GSPT1, MFSD2B, SEC62, TRIM58, MYL6, USP33, GUK1, HBM, CHPT1, PRDX6, TANGO2, HBB, MPP1, ACP1, RIOK3, FTL, GPX1, IFIT1B, PRDX1, SLC4A1, SRRD, RPL41, PRDX2, CDC34, RPL12, FECH, ACSL6, UBR2, YBX3, PHOSPHO1, TSPAN5, ALAS2, RBM38, MKRN1, CISD2, OSBP2, EIF4A1, SNCA, R3HDM4, SLC25A37, MT-CO1, BLVRB, UBA52, RNF10, USP15, MARF1, PIM1, HBG1, HBG2, FAM89B
Column: RMB2-24-e12671-s001.xlsx-TableS3-Unnamed_230

Genes (94): RGS10, GSPT1, RPL31, AHSP, HBG2, SOD1, ALAS2, CA2, RAD17, MAP2K3, PRDX2, UBE2H, YWHAZ, GYPB, MDH1, YBX3, ACOT8, FKBP8, AKAP7, HAGH, SH3BGRL, BNIP3L, CCDC91, RPL30, HBB, OAZ1, OPTN, SH3BGRL3, VPS28, HNRNPK, UBA52, BPGM, PCGF5, RNF10, CDC42, STRADB, HINT1, HBD, RPS11, GUK1, HBM, SLC4A1, NEDD8, LEPROT, RAB6A, UQCR11, UBB, PFDN5, GYPC, RPL21, MIMS2, RPS17, HBG1, SLC25A39, SELENBP1, CHCHD2, FTL, HBA1, HBA2, RAP1GAP, FECH, ELOB, GABARAP, SLC25A37, PSMD8, GABARAPL2, TALDO1, IFIT1B, RPS14, TMEM59, CCT2, GYPA, H3-3A, RIOK3, CISD2, MT-CO1, SRA1, PTP4A2, SHLD1, MKRN1, LGALS3, SERF2, ACP1, CA1, SMOX, ATP5F1E, FTH1, NTAN1, LAMTOR5, SNCA, RPL41, MXI1, BSG, CHURC1
Column: RMB2-24-e12671-s001.xlsx-TableS3-Unnamed_232

Genes (92): HBG1, OAZ1, SLC4A1, GLRX5, CISD2, RPS25, RSF1, TAX1BP1, TYW1, RPA1, HBM, SLC25A39, TCP11L2, EIF2AK1, HBG2, SERF2, BAZ2A, RPS12, PABPC1, CCNDBP1, RPS7, GPX1, REXO2, RPL41, MRPL53, EIF3J, RPL36, FAU, FBXO7, DDX17, TLN2, SRP9, CUL4A, PSMB7, COX7A2, C9orf78, ASCC2, SKP1, SNCA, HEMGN, UBA52, GET3, GYPB, DCUN1D1, SH3BGRL, FGFR1OP2, BPGM, SMIM1, PRDX6, UBE2D3, BNIP3L, PSMD4, SEC62, ELOB, MKRN1, MT-CO1, MBOAT2, COX7C, RPL27, PARK7, BLVRB, COPS2, MYL4, USP15, SMOX, HBB, FTH1, NAPA, CA1, ZMAT2, RPL3, PDCD10, HBA2, UBB, SF1, H3-3A, YBX3, SLC22A16, SLC25A37, STRADB, SELENBP1, BSG, GYPA, PRDX2, AHSP, NARF, CSDE1, MYL6, UQCRC2, HBA1, PITHD1, MT-CO3
Column: RMB2-24-e12671-s001.xlsx-TableS3-Unnamed_234

Genes (92): MXI1, AHSP, CEP20, SLC14A1, FTL, TANK, HBG1, ALAS2, MT-CO1, ZDHHC17, SLC25A39, TXNRD2, FKBP8, HINT1, HBM, HBG2, CREG1, RPL32, UBB, BCAS3, HIGD1A, GLRX5, LAMTOR5, MT-ATP8, ADIPOR1, HBD, SERINC1, SNX3, SKP1, ARHGEF2, HBB, TRIM58, WBP2, C4A, YBX3, MSMO1, STX7, HBQ1, HEMGN, FAXDC2, MARCHF8, ATP5MJ, CISD2, UQCR11, SNCA, BSG, RNF10, BLVRB, HBA1, RPS24, PCGF5, GABARAPL2, PPP6R3, MYL6, OAZ2, NACA, C9orf78, FAU, ASB8, SLC25A37, BNIP3L, GLUL, ST13, CSDE1, OAZ1, IFIT1B, GUK1, WASF2, CA2, EIF5, HECTD4, PABPC1, MYL4, EPB42, CA1, HBA2, ACP1, FTH1, MKRN1, UBA52, WNK1, SLC4A1, NAPA, STK17B, PRDX2, STMP1, EPB41, TERF2IP, ST3GAL1, RIOK3, NDUFA3, CCDC28A
Column: RMB2-24-e12671-s001.xlsx-TableS3-Unnamed_236

Genes (94): UBB, HBA2, RPS20, TALDO1, ISCU, RPS27, RIDA, SERF2, RPL6, MT-CO1, GYPB, SLC25A37, MARCHF8, EPB41, RPL21, SLC4A1, ALAS2, RPL7, RPS7, TENT5C, SLC25A39, BLVRB, RPL17, ACTB, TCP11L2, SNCA, ATP5F1E, PCGF5, MT-ATP6, RPL41, ATP5ME, RPS10, GPX1, SELENBP1, ATP5MG, ISCA2, AHSP, HBB, HAGH, ADIPOR1, PSME1, GABARAPL2, HBG1, ANAPC16, GABARAP, RPL35A, MYL4, SND1, FBXO9, SRP14, NACA, MXI1, MED28, ELOB, PRDX2, TTC1, UBA52, MYL6, GOLPH3L, FTL, RPS25, RNF5, TPT1, UQCRB, H3-3A, FTH1, COPZ1, SELENOK, GYPA, SMIM1, HBM, BCAS3, RPL30, PHOSPHO1, BTF3, EPB42, MT-ATP8, BCL2L1, NDUFB2, RIOK3, HBG2, BNIP3L, MARCHF6, NDUFB1, KLF13, EIF4A2, SMOX, HBA1, RPL38, SDHB, NDUFA1, BPGM, MIMS2, OAZ1
Column: RMB2-24-e12671-s001.xlsx-TableS3-Unnamed_238

Genes (93): CSDE1, PHF3, PCGF5, BLVRB, CTSB, HAGH, GABARAP, PCMT1, FBXO7, EPB41, R3HDM4, AP2M1, YBX3, HEMGN, BSG, HBA2, MARCHF2, RIOK3, LGALS3, HBB, CA1, AHSP, PRDX2, HBM, GTF2A2, UBB, TRAK2, NUDT4, ITM2B, SNCA, GLRX5, MT-CO1, GABARAPL2, DCAF12, MARCHF8, RPS14, CUL4A, MT-CO3, RAD23A, FIS1, SLC4A1, C9orf78, COPZ1, RPS12, FGFR1OP2, AK1, ASCC2, UQCR11, GMPR, TRIM58, HBD, VTI1B, BPGM, ISCA1, GYPC, SRP72, ACP1, OAZ1, TTC1, RPS13, TCEA1, ADIPOR1, SELENBP1, RPL38, H3-3A, SLC25A39, EPB42, PABPC1, ISCU, PNRC2, SELENOK, MYL4, COX6B1, ALAS2, RPL34, PRDX6, SERF2, SLC25A38, SLC2A1, BNIP3L, SEC62, DCUN1D1, HBA1, COX7B, ATP5MG, RPL21, GUK1, SLC25A37, NAP1L4, UBA52, RPS3A, EIF4A2, OPTN
Column: RMB2-24-e12671-s001.xlsx-TableS3-Unnamed_240

Genes (91): CSDE1, BPGM, NCOA4, BAG6, WNK1, TFDP2, RIOK3, CA1, RPS8, DCUN1D1, EIF3J, YBX3, MT-CO1, UBA52, RPL41, CCNDBP1, SLC25A39, LGALS3, CDC42, MKRN1, MT-ATP6, NDUFA3, FIS1, ALAS2, FECH, KLF1, ZMAT2, RPL31, BIRC2, OPTN, COX7A2, ATP5F1E, EPB42, GPX1, SLC25A37, ACP1, C9orf78, THOC7, BNIP3L, OAZ1, SNCA, HBG2, GYPA, BLVRB, HAGH, FTH1, EPB41, RPL21, ACTB, BSG, HBA2, TAB3, SP100, HBM, UBB, NRDC, SLC4A1, DCAF12, RPS17, RPLP2, UQCR11, HBB, WASF2, STOM, MAP2K2, FTL, HBA1, ATP6V1H, TRIP12, RBX1, UBL7, PRDX2, PDLIM7, RPL36, GUK1, RSRC1, SEC62, RPL28, GYPE, HBG1, RPL38, TMEM245, GABARAPL2, NDUFS2, AHSP, MPP1, ZC3H15, GLRX5, MYL6, SERF2, GYPC
Column: RMB2-24-e12671-s001.xlsx-TableS3-Unnamed_242

Genes (92): YBX3, DCAF8, RPL13A, RPL41, CA1, INPP5K, C9orf78, YBX1, MFSD6, CCDC47, BNIP3L, C4A, ARG1, PIN4, MXI1, RNF11, TRIM58, TOP1, CGGBP1, VCF1, TAOK3, STOM, VPS28, MAP1LC3B2, RGS10, FIS1, WNK1, RPL21, TBC1D17, BAG6, PIP4K2A, HBD, DCK, HBQ1, COX6A1, NCOA4, LYL1, MKRN1, RPS12, FECH, FAU, R3HDM4, GHITM, MBNL3, PAPOLA, MARCHF8, WASF2, ADIPOR1, MPP1, SLC25A37, BSG, UBB, OSBP2, OST4, ALAD, DNAJA1, PA2G4, MTMR3, HSP90AA1, EPB41, BCL2L1, ZFAND6, ERMAP, SKP1, HBB, TALDO1, SNCA, YOD1, MAP1LC3B, SRRD, ELOF1, GLRX5, TMEM14B, HBA2, FTH1, ATP6V0C, OAZ1, NFIA, SLC2A1, PFDN5, HEMGN, PCGF5, TRAK2, SLC4A1, ATP6V1D, BTF3, CTSB, HBA1, UBE2O, SEC62, IGF2BP2, RNF10
Column: RMB2-24-e12671-s001.xlsx-TableS3-Unnamed_244

Genes (94): SLC4A1, KGD4, HNRNPK, SLC25A39, FECH, RNF10, EIF5, NACA, UBL7, EIF3K, GLRX5, SLC25A37, EPB41, UBE2H, ASCC2, RPL15, RPL31, ST3GAL1, RGS10, PCGF5, HBA1, BSG, BLVRB, C4A, HBB, FAXDC2, PAIP2, RPS12, SKP1, ATG4D, MXI1, SELENBP1, GYPC, MPP1, RPL21, ATP5F1B, DCAF12, SNCA, BNIP3L, CISD2, MYL6, EIF2AK1, CORO1C, STOM, IL40, MT-ND4, GSPT1, IFIT1B, RIOK3, ISCA1, HBG2, ATP5MG, UBB, HBA2, TANGO2, TPGS2, GUK1, CA1, FTH1, SEC62, OAZ1, RPL39, HBD, ELOB, PSMD11, RPS25, DAD1, UBA52, BPGM, RPL6, USP15, SERF2, TRIM58, GABARAPL2, FTL, HBM, CMAS, TSNAX, BTF3, EMC3, GPX1, NCOA4, SERINC3, CCNDBP1, ALAS2, CTSB, HBG1, TALDO1, EIF3J, AHSP, OST4, FBXO7, FBXO9, WASF2
Column: RMB2-24-e12671-s001.xlsx-TableS3-Unnamed_246

Genes (85): C4A, NCOA4, HBM, BSG, MT-ND6, GREM1, PRRG3, ATP7B, PTP4A2, UBA52, MORF4L2, ISCA1, HBD, EMC3, KGD4, IGF2R, FTL, FAXDC2, HBA1, SERINC3, SLC25A37, COL6A3, HBG1, SRGAP1, BNIP3L, CORO1C, UBL7, AHSP, ST3GAL1, TANGO2, SKP1, UBB, FBXO7, SLC25A39, MXI1, GUK1, ELOB, FTH1, EPB41, RPL21, BPGM, HBG2, SNX27, ATP5F1B, NACA, GLRX5, EIF2AK1, SAMD12, RPL15, DCAF12, DGKK, MPP1, SERF2, WASF2, RPL6, HNRNPK, SET, SELENBP1, MT-ND1, MT-CO3, MT-ND2, TRIM58, RNF10, RIMS3, RIOK3, HBB, MT-ND4, BLVRB, UBE2H, RPS12, HNRNPU, ALAS2, ATG4D, DNMT3A, SLC4A1, EIF3K, RPL31, IFIT1B, TALDO1, SEC62, GPR85, CCNDBP1, HBA2, FECH, CA1
Column: RMB2-24-e12671-s001.xlsx-TableS3-Unnamed_248

Genes (96): C9orf78, SLC25A39, TERF2IP, PDCD10, MYL6, TESC, TAX1BP1, TMEM33, YBX3, LPIN2, HBG1, NUDT4, RPS3, BTF3, TCP11L2, UQCRH, HBA2, MARCHF8, RPL21, FKBP8, CREG1, TMCC2, SKP1, AMFR, MRPL23, FBXO9, SOD1, WNK1, TPST2, RNF5, ATP5MG, CISD2, NCOA4, BCL2L1, HBM, RPS15A, CA1, VBP1, SNX5, TFDP2, R3HDM4, RNF10, RPS13, UBB, SAP18, UBE2H, COX6C, DCAF11, HBB, EPB41, BPGM, HBG2, SLC4A1, ADIPOR1, AHSP, YIPF6, RIOK3, HBA1, UBA52, MAP2K3, RNF11, PDCL, SLC25A37, SNCA, VCF1, BLVRB, ERGIC3, BNIP3L, UCP2, DYNLL1, COX6A1, ALAS2, FTH1, DCAF12, SQOR, HBQ1, RPL18A, RPLP1, EMC3, PIM1, SEC62, TUBB2A, PITHD1, FTL, GYPC, MIMS2, MXI1, PCGF5, HBD, UBL5, OAZ2, MPP1, NSUN3, SERF2, OAZ1, GLRX5
Column: RMB2-24-e12671-s001.xlsx-TableS3-Unnamed_250

Genes (83): HBM, HBG2, SEC62, SNX27, FHL5, EIF4EBP2, MT-ND2, SLC4A1, HBB, SLC25A39, EIF4EBP1, MYL6, NUDT21, RSPH10B2, RPLP1, MFSD6, NDUFS1, TPT1, IDH2, USP12, CEBPZOS, CANX, EEF1B2, SLC25A37, PCSK6, COL6A3, CALM3, VPS8, MT-ND3, HBA2, RPLP0, ATP5ME, GREM1, PDAP1, HBA1, FTL, ENY2, PRRG3, YBX1, RPL41, MORF4L1, UBB, RPS3, MT-ND4, HBD, HBG1, SP100, SNCA, BLVRB, PRRC2C, OAZ1, CD36, RPLP2, RPL13, RPS12, NDUFB11, GPR85, ABCB10, RPL12, FTH1, IGF2R, ANKRD13A, RPS15, MT-ATP8, FECH, SAMD12, NDUFA3, RPL31, HBS1L, PRKACA, CA1, MT-ATP6, AHSP, GAPDH, MLX, RPS25, BNIP3L, SUMO3, ALAS2, SMIM42, EFCAB10, MT-CO1, RPS14
Column: RMB2-24-e12671-s001.xlsx-TableS3-Unnamed_252

Genes (92): GABARAPL2, GYPB, BPGM, HBA1, RPLP0, GSPT1, FKBP8, MT-ATP6, PPP1CB, SREK1IP1, RPL6, BLVRB, PCGF5, ATP5MJ, GABARAP, MPP1, WNK1, GPX1, SEC14L1, ATP5MG, ASDURF, DYNLL1, SNCA, RCL1, FTH1, UBB, HBG1, FTL, NCOA4, TPT1, RPS13, TAL1, FOXO3, EMC3, GLUL, RPL23A, RBX1, DNAJA1, B2M, UBE2H, HBG2, ELOB, SLC25A37, SOD1, MIMS2, AHSP, RBM38, UBA52, HBA2, ACTB, SERF2, RPS29, DCAF12, ALAS2, UBE2O, MKRN1, RPS12, SELENBP1, SLC4A1, COX6B1, HBD, GNAS, SKP1, ST3GAL1, CCNI, MT-CO1, HBQ1, RPL21, RIOK3, BAG1, HBM, H2AJ, REXO2, GYPC, BNIP3L, PTK2B, FECH, YBX3, BCL2L1, SEC62, MARCHF8, MYL4, UBL5, YY1, HBB, FBXO7, RAP1GAP, TXNL4A, RNF10, ARL4A, SLC25A39, MYL6
Column: RMB2-24-e12671-s001.xlsx-TableS3-Unnamed_254

Genes (90): SELENBP1, ALAS2, BNIP3L, SH3BGRL3, RALBP1, RNF10, DPM2, SLC25A39, OST4, RBM38, HBB, PITHD1, FOXO3, SNX29, NPIPA1, AHSP, IFIT1B, YIPF4, NSRP1, TCP11L2, FBXO7, JMJD8, CALM3, RPL27, CEP20, HBG1, ADIPOR1, PPME1, HBM, FKBP8, GTF3A, SLC4A1, GFUS, OAZ1, POLR2J, GLRX5, GUK1, FTH1, OPTN, GNAS, TMEM59, GABARAPL2, HBZ, MIMS2, RPL13, BAG1, GABARAP, ST13, HBG2, MARCHF8, C9orf78, HBQ1, PIP4K2A, CISD2, ANXA7, RPS11, UBA52, RAP1A, CTSB, MAP1LC3B, MYL4, HBA1, TRAK2, RPL21, SEC62, YPEL3, POLR1D, SERF2, UQCR11, FBXO9, MAP2K3, RIDA, UBE2B, GSPT1, OAZ2, FGFR1OP2, SNCA, UBL5, GOLGA7, BLVRB, SLC25A37, HBA2, HBD, ASCC2, FTL, BPGM, COX6B1, UBB, GPX1, GYPC
Column: RMB2-24-e12671-s001.xlsx-TableS3-Unnamed_256

Genes (94): GYPB, BTF3, MTURN, SNCA, EIF2AK1, ZFAND4, BROX, HBD, TAX1BP1, CNOT6, LZIC, TPT1, MRFAP1, TESC, GPX1, R3HDM4, SNX3, GYPA, NDUFA3, GYPC, HBA2, XPO7, HBG2, FBXO7, FBXO9, MTIF3, TRAPPC5, AP2M1, GLRX5, RAB33A, OST4, CD99, HBA1, METTL9, FTH1, GABARAPL2, FTL, ADIPOR1, POLR2K, PPP1CB, RGS10, BPGM, SELENBP1, YPEL5, ST3GAL1, MPP1, ROGDI, HBM, GUK1, BCL2L1, SLC25A39, CTSB, CLPTM1L, UFD1, MYL6, SH3BGRL3, RPS24, MAP1LC3B, UBB, BSG, SERF2, HBB, DPM2, RPS23, OAZ1, UBA52, RPS13, SCAND1, MXI1, BNIP3L, FECH, COA8, BLVRB, CA1, DNAJA4, SLC4A1, GLUL, MIMS2, AHSP, H2AJ, SLC25A37, RSAD2, HBQ1, COG4, HBG1, GALNT6, RPL21, RPS12, GNAS, RPLP0, NCOA4, EMC3, UQCR11, TRIM58
Column: RMB2-24-e12671-s001.xlsx-TableS3-Unnamed_258

Genes (90): PTCRA, MT-CO1, GABARAPL2, BSG, MYL4, ITM2B, HBA1, SELENBP1, SNCA, SLC25A39, RBX1, CYB5R3, FOXO4, HBB, UBE2O, OPTN, PSME4, RUNDC3A, SLC4A1, ATP5F1D, C6orf62, CTSA, FTH1, RPS27, CFL1, XRN1, TMSB4X, VTI1B, HBM, BPGM, PTPRJ, PTGS1, CDKN2D, MARCHF3, METTL9, BNIP3L, HBA2, UBB, OST4, CCL5, CHMP1A, ARL6IP1, GYPC, UBE2V1, LY6G6F, MPP1, RASA3, SEC14L1, SH3BGRL, SPARC, GUK1, ANAPC16, POLR2E, CALM3, GP1BB, PPDPF, MICAL2, YOD1, CISD2, FLNA, MYL9, MSN, ZRANB1, MYL6, SH3BGRL3, BLVRB, C9orf78, GABARAP, ATP5F1E, GPX4, FIS1, HECTD1, TRIM58, PLA2G12A, WAC, B2M, TIMP1, FTL, ATOSB, RBM38, PRDX2, GNG11, YBX3, AHSP, HERC1, PPBP, EPB41, KAT2B, CLU, R3HDM4
Column: RMB2-24-e12671-s001.xlsx-TableS3-Unnamed_260

Genes (93): NDUFA5, OAZ1, HBG1, EPB41, RPL13, EPB42, SEC62, GLUL, MT-CO3, AGTPBP1, YBX3, MYL4, FTH1, TMCC2, OPA1, GYPB, UBE2H, RPS12, IFIT1B, CISD2, C1D, GPX1, NINJ2, HBB, SELENBP1, HBM, STOM, ALAS2, GYPA, RPS20, SNCA, FBXO7, FTL, FBXO9, MKRN1, COX6B1, GABARAP, RBM38, RIOK3, PSMA6, BLVRB, BNIP3L, RPS18, HBA2, BPGM, GUK1, SRSF8, ELOB, SKA2, SLC25A39, UBB, SLC4A1, TENT5C, STRADB, DCAF12, HBG2, AHSP, BSG, TERF2IP, MYL6, EIF5, SERF2, RPL31, FAU, AAMDC, BTF3, GABARAPL2, RGS10, HAGH, PHOSPHO1, TANK, FGFR1OP2, DCUN1D1, SOX6, SKP1, CPOX, BCL2L1, PAGE2B, COX7B, RNF10, THOC7, CPEB4, PRDX2, RPL6, FIS1, UBL5, HBA1, SLC25A37, UBA52, ZC3HAV1, UCP2, ACSL6, CA1
Column: RMB2-24-e12671-s001.xlsx-TableS3-Unnamed_262

Genes (90): USP12, MBNL1, HBA2, BNIP3L, RPL31, ATP6V0C, RNASEK, RPL21, UQCR11, FECH, AP2S1, GABARAP, RPL41, EIF2AK1, BSG, GNAS, ALAS2, GPX1, OAZ1, SNCA, BPGM, ZNHIT1, TMBIM6, RPS14, C4A, MAP1LC3B, SH3BGRL, RPL19, RPS20, RPS6, CSDE1, SLC25A37, EIF4G1, FBXO7, FTL, SKP1, GABARAPL2, RPS3A, LGALS3, WNK1, SELENBP1, RPS12, SRP14, FBXO9, UBA52, NCOA4, LAMTOR5, UBB, ATP5MG, MYL12B, NACA, MT-CO1, MT-CO3, TAX1BP1, ACSL6, H3-3A, HBB, IFIT1B, TPT1, HBA1, OSBP2, BLVRB, RPL7, RPLP1, SERF2, HBM, CHCHD2, HBG1, NDUFC2, PHOSPHO1, SLC4A1, DESI1, UBL5, MPP1, MYL6, FTH1, PCGF5, EIF1, SOD1, CYSTM1, GYPB, C9orf78, RPS13, SLC25A39, HBG2, OPTN, MIMS2, ADIPOR1, PABPC1, AHSP
Column: RMB2-24-e12671-s001.xlsx-TableS3-Unnamed_264

Genes (91): BCL2L1, RPS17, HBB, RPL41, HIGD1A, PNPLA2, CELF1, PSMF1, PAGE2B, HBA2, ISCA1, SLC25A39, MICAL2, RPS28, WBP2, MT-CO1, UBE2H, MAPK1, MKRN1, GABARAPL2, ALAS2, EMC3, YBX1, OPTN, BLVRB, GSPT1, FOXO3, SNCA, OSBP2, KPNA6, RPL15, TRAK2, FTH1, HBM, RPL7L1, FTL, FGFR1OP2, HBG2, HBG1, SELENBP1, WNK1, NEDD8, TERF2IP, ATP5MK, RPL21, UBL5, PHOSPHO1, DPCD, PTP4A2, UBA52, TENT5C, ARID1B, OAZ1, PIP4K2A, YPEL3, GPX1, HEMGN, RMND5A, SLC25A37, EPB41, RPLP2, MAP1LC3B, MIMS2, KAT2B, EIF4G2, AHSP, PIM1, LYL1, TCP11L2, FECH, RPL8, HBA1, UBB, ABCB7, YBX3, SLC4A1, HBS1L, MPP1, MYL6, FKBP8, CREG1, RPLP1, ACP1, BNIP3L, GYPC, TRIM58, HUWE1, MAP2K3, GUK1, RNF10, TAX1BP1
Column: RMB2-24-e12671-s001.xlsx-TableS3-Unnamed_266

Genes (94): GUK1, TPT1, SATB1, GYPB, FTL, UQCR11, MKRN1, RPL31, SELENBP1, DMTN, FECH, SNCA, PABPC1, RC3H2, EIF1B, FBXO9, CCNDBP1, MIMS2, MT-CO1, UBA52, NCOA4, ARPC3, AHSP, WBP2, SKP1, SLC25A39, COX6B1, SDCBP, UBE2O, UBE2B, MT-ND1, GPX1, RPLP1, FBXO7, RPL21, OAZ1, BCL2L1, HBA1, HEMGN, GYPA, HBA2, FAM120AOS, GSPT1, VCF1, SAT1, OPTN, FIS1, SLC4A1, SEC14L1, GYPC, BNIP3L, RPLP2, TCP11L2, COX7C, RPL13, RIOK3, EIF1, ALAS2, UBL5, DDB1, ARF1, HBB, UBB, UQCR10, RBM38, CA1, YBX3, EPB41, GLRX5, HBG2, HBG1, DCAF12, SEC62, SH3BGRL3, SLC14A1, HBM, ADIPOR1, NCOA7, BSG, MT-ND2, C9orf78, AP2B1, RPS12, RPL7, FKBP8, HNRNPK, CTSB, NINJ2, RPS15, SLC25A37, RPL30, H3-3A, FTH1, CMAS
Column: RMB2-24-e12671-s001.xlsx-TableS3-Unnamed_268

Genes (94): BLVRB, FUNDC2, KLHL28, RPS25, SERINC3, CDC27, BNIP3L, RGS10, EIF1, MYL6, MT-CO1, COX7A2, TCP11L2, HDAC2, HBG2, TRIP12, RNF10, BIRC2, UBE2O, TRIR, RPLP2, RPL21, ARL5A, OAZ1, UBA52, RPL8, COPS3, EIF1B, STRADB, RPL35A, UBXN1, COPZ1, UQCR11, NARF, SDCBP, HERC1, MRPL22, TRIM58, GLRX5, IFIT1B, KCTD20, NCOA4, GPX1, SLC4A1, RPS12, HBA1, HBB, H2AJ, MYL4, GABARAPL2, PLEKHB2, HBM, CSDE1, BTF3, SERF2, AHSP, TALDO1, SNCA, RBX1, FGFR1OP2, ALAS2, MPP1, BSG, RPL6, DCAF12, GDE1, UBB, CTSB, PDCD10, UBE2D3, SLC25A37, RPS10, RPL30, TMEM14B, MT-CO3, UBL5, CALM2, PFDN5, CBX3, FTL, HBG1, ASCC2, NACA, FBXO9, SEC62, HBA2, SLC25A39, YBX3, MIMS2, CDKN2D, USP15, PRDX2, DCP2, CA1
Column: RMB2-24-e12671-s001.xlsx-TableS3-Unnamed_270

Genes (92): SDCBP, BPGM, USP20, SMIM26, MT-CO2, CTSB, DNAJB4, MT-ND1, HECTD4, COX17, PSMB7, ATG3, MBOAT2, MT-ND3, SLC25A39, RPL30, SOX6, EPB41, BLVRB, ATP5F1E, BSG, DCUN1D1, STRADB, HBA2, CHPT1, GYPB, HBG1, MRPL43, R3HDM4, KAT2B, OGA, ALAS2, GUK1, GYPC, CREBL2, TRIM58, ANKH, NCOA4, FBXO7, HBG2, YBX3, SERF2, ADIPOR1, WNK1, TTC1, MAN1A1, ZER1, PRDX2, HBD, RAD23A, CMPK2, RPL21, RPS12, MAP2K3, HBB, FTH1, MPP1, BNIP3L, CPEB4, OPTN, FKBP8, MT-ATP8, CCNI, MARCHF6, RIOK3, HBA1, OAZ1, VPS28, HBQ1, WBP2, MYL6, MRFAP1, NDUFA3, SLC25A37, RNF10, RPL39, EIF2AK1, SLC4A1, UBB, ISCA1, CNBP, HBM, HAGH, REXO2, RBM38, SNCA, AHSP, FTL, RBX1, TMA7, UBA52, WDR45
Column: RMB2-24-e12671-s001.xlsx-TableS3-Unnamed_272

Genes (71): MT-ND5, HBM, GPHRB, MT-ATP8, HBB, HBA1, MLLT3, SLC4A1, DMTN, UBB, MT-ND1, TCF4, SHC4, ZNF721, RIC1, BNIP3L, SAMD12, MEMO1, PCDHA9, NDUFV3, FAM114A1, IGF2R, ARL17B, TENT5C, RIOK3, NPR1, SLC25A37, PPP2CA, FKBP8, FASTKD1, AHSP, ZNF827, ARHGEF12, FBXW12, CPEB2, MC5R, RGS6, SP100, SOD2, MRC2, GYPB, ACAD9, HBG1, POLE, MT-ND2, MAD2L1, ANXA8, TRIM58, HBG2, ZNF492, PRRG3, MT-CO2, FEZ2, WBP11, MKRN1, GPR85, DCP1A, TMEM213, BSG, HNRNPA2B1, COL6A3, SNX27, GREM1, ALAS2, HBA2, PTPRF, MT-CO1, ATPSCKMT, DCAF17, OAZ1, TRPS1
Column: RMB2-24-e12671-s001.xlsx-TableS3-Unnamed_274

Genes (95): MAP2K3, IFI27, SLAIN2, SLC25A37, PIP4K2A, BABAM1, UIMC1, JUND, SERF2, MXI1, FTH1, UQCR11, CD59, SNCA, PDK2, TMOD1, EIF5A, MORF4L1, BNIP3L, SKP1, ELOF1, FECH, AP2S1, RIOK3, PABPC1, GUK1, RBM39, TMCC2, CSNK1A1, HBG2, GYPC, CCNI, OAZ1, SLC16A1, RPL7, MARCHF2, FTL, HBA1, AIDA, NCOA4, FBXO7, IFIT1B, CISD2, CCNDBP1, ISCU, CA1, RPS20, RNF5, HBA2, PSME1, PFDN5, OAT, MARK3, UBE2F, ALAS2, SIAH2, DCAF12, PTRHD1, TERF2IP, TTL, BPGM, WNK1, YBX3, GABARAP, CSDE1, MYL6, ATP6V0E1, HK1, HBM, SLC25A39, FBXO9, DDX3X, GYPB, ATP5MG, UBB, CNPPD1, SLC4A1, ELOB, HBB, RPS29, AHSP, HDAC2, TENT5C, NDUFA13, LGALS3, HBG1, RPS18, BSG, GAPVD1, MPP1, RGCC, AP2B1, GABARAPL2, STAG2, JTB
Column: RMB2-24-e12671-s001.xlsx-TableS3-Unnamed_276

Genes (92): RPL21, RPS8, ATP5MF, ENY2, RPLP0, SNCA, CALM1, RPLP1, BUD31, TUBB, GNG5, H3-3A, ATP1B3, NDUFB1, EPB42, SOD2, DDX3X, TPT1, FTH1, PHTF1, RPL41, RPS17, COX14, FTL, PFDN5, MT-ATP8, COX5A, UQCRQ, ZFAND6, UBE2C, GYPA, ATP6V1H, CCNT1, CA1, ANAPC11, RPL12, TXN, ITGB1BP1, CTSL, MT-ATP6, H2AZ1, HBG2, RPS27, FANCI, GYPB, CALM3, FANCB, DDX41, AGFG1, TACC1, HBB, AHSP, H4C11, SLC25A37, RPS20, IFT25, BLVRB, RPL32, NACA, EEF1B2, CCDC25, HBM, SEPTIN2, SKP1, MKNK1, MT-ND4L, UBB, TALDO1, RBM38, RPL29, CD47, EIF1AY, RPS21, RPL37A, MT-CO1, RPL38, MAGOHB, HBA1, DONSON, CENPW, UBE2T, TMED10, PRDX2, HBD, SIVA1, ACTR10, MGST3, TUBA1B, COX7B, RPS12, HBA2, RPL30
Column: RMB2-24-e12671-s001.xlsx-TableS3-Unnamed_278

Genes (93): ANK1, SERF2, MPP1, EIF3J, SLC25A37, GYPB, RPS14, SNF8, HBA1, UBE2H, COX6A1, RBX1, MYL6, ALAS2, HBM, NDUFAF3, ZNF451, CREG1, RPL23, PRDX2, MT-ATP6, SLC4A1, FOXP1, MAP2K3, ARF1, AHSP, BAG1, YBX3, LXN, GLUL, RPL11, RPS27, RNF10, GPX1, BLVRB, MT-ATP8, OAZ1, CA1, RPS12, RNF14, RPL41, MAP1LC3B, SH3BGRL3, RIOK3, HBB, RPS25, HBG2, EIF1AY, TRIM58, MT-ND4, ADIPOR1, UQCR11, KLF3, HBG1, ELOB, BNIP3L, MKRN1, GYPC, RPL12, RPL13A, FBXO7, SKP1, UBB, POLR1D, SLC25A39, STRADB, RPL21, NUP98, MARCHF8, GSPT1, EIF1, TMEM158, SNCA, RPLP0, HBA2, OPTN, SQSTM1, SEC62, GABARAPL1, RPS11, GUK1, RPS15, MBNL3, ASB8, FTL, RPL31, PCMTD1, RAP1GAP, FTH1, HBD, ATP6V0C, SNX3, YPEL3
Column: RMB2-24-e12671-s001.xlsx-TableS3-Unnamed_280

Genes (89): STRADB, RPS15A, HEMGN, TAX1BP1, GRB2, NDUFA3, RPS12, HBB, SELENBP1, TRAK2, GOLGA4, SNCA, ATP5F1E, RPL41, FKBP8, ACTR10, SLC14A1, MYL6, GYPB, EIF1AY, SND1, NDUFV3, PRDX2, PRDX6, NCOA4, MFN2, BNIP3L, FTH1, RPS15, FTL, SLC4A1, ELOB, HBA1, HBG1, MT-CO1, EEF1G, HBM, MRPL53, ALAS2, RPL24, LGALS3, SH3BGRL, CA1, C9orf78, ADD1, RPS2, SLC25A39, RNF10, CTSB, BSG, UBA52, MXI1, UBB, MPP1, MICAL2, RPS10, RPL6, STMP1, AHSP, RPS29, GYPC, SH3BGRL3, HBG2, SLC25A37, RHD, RIOK3, PSME4, NDUFB8, MAP2K3, OPA1, NDUFB4, OAZ1, STAM, SERF2, BLVRB, MT-CO3, UBL5, PSME1, GUK1, RPL21, YBX3, HBA2, PIM1, WBP2, TFDP1, EPB42, SKP1, ERGIC3, SELENOK
Column: RMB2-24-e12671-s001.xlsx-TableS3-Unnamed_282

Genes (94): YY1AP1, AKIRIN1, HBA2, ALAS2, TUBA4A, UBE2H, ARPC3, MICAL2, MAP1LC3B, R3HDM4, SLC25A37, AHSP, C9orf78, RPL41, FECH, NAA20, GFUS, UQCR11, NCOA4, EIF3E, GPX1, SNCA, UBE2B, TPT1, EIF1, HBQ1, RPL13, BTF3, ASCC2, MYL6, BNIP3L, PSMF1, CA1, WDR83OS, SRP14, HBB, RPL34, OAZ2, UQCRH, RPL21, GABARAP, HBD, RBM38, RPS10, EIF1B, UBA52, WIPI2, HBM, RNF10, NUP98, IL6ST, CDC27, HBA1, SEC62, ARF1, RPS12, MT-CO1, SLC25A39, DYNLL1, LARP1, UBALD1, UPF2, BLVRB, RPL8, RAD23A, TENT5C, HBG1, SH3BGRL3, EPB42, RPS9, GYPB, ACP1, SELENBP1, PRDX6, RPL39, SLC4A1, H2AJ, STRADB, HBG2, FKBP8, GSPT1, OAZ1, FBXO7, SERF2, MAP2K3, BPGM, MKRN1, FTH1, PPOX, FTL, TCP11L2, UBB, MIMS2, OPTN
Column: RMB2-24-e12671-s001.xlsx-TableS3-Unnamed_284

Genes (94): MT-CO1, GYPB, NSUN3, EIF4G2, ATP5MF, WDR26, DCAF12, CELF1, HERC1, MYL4, HBA2, ALAS2, BPGM, RNF123, OAZ1, EPB41, TMEM9B, MXI1, FTL, DEK, HBG1, RANBP10, PCM1, NACA, TRAK2, RPS24, TK1, GLRX5, YPEL3, GLUL, HNRNPK, FKBP8, HBB, ADIPOR1, RPL7, RPS15, SELENOK, TERF2IP, EIF2AK1, C11orf58, C9orf78, GYPA, RBM38, HAGH, BLVRB, AHSP, RPL41, TALDO1, GUK1, GPX1, GALNT10, H3-3A, NDUFA13, BNIP3L, UBL7, DDX3X, TPT1, SEC62, HBA1, SLC25A37, BSG, DCK, MT-CO2, FBXO9, SH3BGRL, TPM1, MKRN1, TMBIM6, MT-ND3, UBA52, TRIM58, IFIT1B, YBX3, RIOK3, RNF10, GABARAP, HBM, HBG2, SLC4A1, STRADB, RNASEK, SKP1, TCP11L2, COX6B1, UBB, NDUFA3, RPL6, FTH1, PRDX2, EIF1AY, ATP6V1D, SNCA, MT-ND1, GABARAPL2
Column: RMB2-24-e12671-s001.xlsx-TableS3-Unnamed_286

Genes (94): BSDC1, PITHD1, ADIPOR1, HBA1, RNF10, NCOA4, TENT5C, OPA1, AHSP, HBM, HBG2, FECH, GRK6, USP8, RPL38, MT-ATP6, HBB, DHX40, MT-ATP8, MBNL3, WNK1, TFDP1, ZNRD2, MT-CO1, UBA52, BLVRB, FGFR1OP2, SLC22A4, ELOB, EIF1AY, TPT1, RPS14, TALDO1, MYL6, NPIPB3, PCMTD1, TXN, RAD23A, MOSPD1, UBE2D3, FKBP8, SLC25A37, EPB41, RBM38, MXI1, CA1, ALAS2, GYPB, FIS1, CTSB, TERF2IP, FTH1, ACP1, GDE1, SNCA, UBB, RPS12, R3HDM4, OAZ1, HBG1, ATP5F1E, MT-ND1, OAT, TCP11L2, FTL, RPS15, RPL21, MPP1, BNIP3L, CYSTM1, CSDE1, TRAPPC5, OST4, MT-CYB, MARCHF8, EIF1, CAT, HBA2, MAP2K3, GPX1, PAIP2, SLC4A1, GLRX5, MAP1LC3B, SWT1, PRDX2, PCGF5, EIF1B, GUK1, RIOK3, CISD2, SLC25A39, SPOP, YBX3
Column: RMB2-24-e12671-s001.xlsx-TableS3-Unnamed_288

Genes (82): FBXO30, HBG1, MT-CO1, BPGM, PRRG3, HBA1, FOXO4, HBB, MRC2, GREM1, GORASP1, CCDC71L, R3HDM1, PCNT, HUWE1, IGF2R, RHD, MT-CO2, MT-ND2, ALAS2, WDR26, HBA2, USP12, COL6A3, ADGB, UBB, RBX1, MICAL2, MT-CO3, CRLS1, UBA52, BNIP3L, MSANTD4, PTPRF, MT-ND4L, FOXO3, SLC4A1, NCOA4, SENP3, FBXO9, HECTD4, TMCC2, MT-ND6, RPL21, UNC13B, RABGAP1L, WDR48, MT-ND5, MT-ATP6, LARP1, LPIN2, RBM4B, HBM, MT-ND1, R3HDM4, MT-ND4, RAB5B, DMTN, SNX27, YBX3, USP8, PTP4A2, ANKRD9, CALCOCO1, SLC25A37, HBG2, SLC14A1, MT-ATP8, GYPB, MT-ND3, SAMD12, TMEM200B, SP100, EPB41, ANK1, FGGY, KRT1, SEC62, GPR85, RALBP1, TRIM10, UBR5
Column: RMB2-24-e12671-s001.xlsx-TableS3-Unnamed_290

Genes (92): RPS8, HBB, CA1, TMBIM6, ANKH, TPT1, HBG1, SLC25A37, LGALS3, NCOA4, DCK, PSMF1, MICAL2, MT-CO1, HEMGN, GABARAPL2, UBE2S, ATP5MG, MAP1LC3B, CREG1, EPB41, HBG2, SAP18, PTPRF, FTL, GLRX5, FRMD4A, CD59, BNIP3L, EIF1, ATP6AP2, YBX3, MOSPD1, PRDX2, PRDX6, ZNF800, PABPC1, BSG, GUK1, ACTB, UBE2H, TRIR, FKBP8, RPL15, RPS12, HERC1, CSDE1, FTH1, ALAS2, MIEN1, PA2G4, RPL21, SIAH2, UBB, TALDO1, SECISBP2L, FECH, SELENBP1, UBL5, TSPAN17, EIF1AY, UBE2B, CHPT1, HBM, HBA1, EPB42, B4GALT3, OST4, LAMTOR5, MXI1, OAZ1, ASDURF, ATG9A, PPP1CB, EMC3, SLC25A39, SLC4A1, MZT2B, GSPT1, TCP11L2, GYPB, HNRNPK, FBXO9, SEC62, AHSP, MYL6, C9orf78, RPL41, SNCA, ZNF23, BPGM, HBA2
Column: RMB2-24-e12671-s001.xlsx-TableS3-Unnamed_292

Genes (86): RIOK3, HBA2, NFE2, RNF10, CCNDBP1, MYL4, CPOX, RPL21, ATOSB, CCDC28A, GPX1, HBM, SNCA, TMCC2, RBM38, UBL5, DOHH, MT-CO1, SLC4A1, UBB, UBXN6, VCF2, MKRN1, BLVRB, TRIM58, OR10Z1, GYPA, LRRC2, ALAS2, RAD23A, RPL41, PRDX1, SERF2, NDUFA1, UBA52, MT-ATP8, IFIT1B, ABI3, RMDN3, NOP10, ELOB, GLRX5, STOM, EMC3, CHMP5, BPGM, MT-CO2, MT-ND5, EIF1AY, FKBP8, AHSP, RPLP1, HBG1, OAZ1, HBB, CDKN2D, RAP1GAP, UROD, GABARAPL2, ATP6V0C, GLUL, CDC34, PITHD1, RAD23B, MIMS2, HECTD4, MAP2K3, BSG, SLC25A37, MT-ND4L, OSBP2, NAP1L4, NCOA6, GUK1, BCL2L1, MT-ATP6, HBG2, MT-CO3, HBA1, PIM1, HMBS, TPT1, CA1, FTL, AMPD2, GNAS
Column: RMB2-24-e12671-s001.xlsx-TableS3-Unnamed_294

Genes (86): WNK1, DCAF12, EIF2AK1, EIF3J, ALAS2, EPB41, PDXDC1, HBG2, PTP4A2, TAFA4, MT-CO3, SLC4A1, RNF11, TSC1, SERF2, CCRL2, SP100, PRRG3, ACTB, BSG, ZNF777, SESN3, MT-CO2, PRDX2, TMEM63B, TERF2IP, BNIP3L, SNX27, TENT5C, HBB, ASCC2, SLC25A37, CMTR1, SCAND1, NDUFS2, NPC1, FKBP8, MYL6, NCOA4, HBA1, ADIPOR1, MBOAT2, OAZ1, LYL1, RAP2A, GLRX5, BCL2L1, UNC45A, ZC3H3, DMTN, MT-CO1, FLCN, TSG101, HBQ1, GPX1, TMEM200B, BPGM, UBB, GPR85, FTL, SAMD12, SUPT6H, EIF4G1, PSMB7, GUK1, TMCC2, MT-ND1, TMEM158, HDDC3, PIP4K2A, FBXO9, HBG1, ARHGEF17, MGRN1, GAPDH, SLC25A5, UBE2O, RIOK3, STRADB, RPS2, GREM1, TLCD4-RWDD3, IGF2R, BORCS7, RAD23A, HBA2
Column: RMB2-24-e12671-s001.xlsx-TableS3-Unnamed_296

Genes (93): CALM3, LGALS3, MED28, MARCHF8, CCDC28A, IFI27, ARAF, BLVRB, CCNDBP1, FAXDC2, SREK1IP1, SLC25A37, HEMGN, SERF2, RPL38, SOX6, OPTN, TERF2IP, MICAL2, UBE2B, MT-CO3, ZSCAN2, GUK1, UBL5, PRDX2, RNF181, MT-ND4L, HBB, LTAP1, CSDE1, HBA1, YPEL3, TPT1, MAP2K3, CAPNS1, RNF10, ARF1, CALCOCO1, SLC4A1, GYPA, BNIP3L, MFN2, HBG2, NDUFA1, GABARAPL2, XPO7, MT-CO2, POLR1D, STOM, TMCC2, GYPB, TALDO1, SNCA, RPS12, MRPL15, LEPROT, SOD1, CA1, GABARAP, PQBP1, E2F4, HBM, STX17, EIF1, MXI1, UBXN6, CARHSP1, BPGM, PABPC1, MT-ND4, HBD, CAT, PCGF5, EPB42, NDUFA11, AHSP, HBQ1, WDR13, MT-CO1, RHAG, GLRX5, FKBP8, UBB, HBG1, CUL4A, ARPC2, ALAS2, EIF4E2, YBX3, HBA2, NCOA4, SLC25A39, EIF1AY
Column: RMB2-24-e12671-s001.xlsx-TableS3-Unnamed_298

Paper: PMC12401139 (part 4 of 5)
